Gene lists read by software from the paper's tables and supplementary files (Rummagene). Names were converted to human gene symbols, whatever the organism studied; row order is not kept.

Genes (6): PTGS2, SOD1, GPX1, HAS2, CAT, PTX3
Column: antioxidants-12-01222.pdf-0-Genes

Paper: PMC10295545
